Gene lists read by software from the paper's tables and supplementary files (Rummagene). Names were converted to human gene symbols, whatever the organism studied; row order is not kept.

Genes (5): BCL2L1 BOC MC4R SGPL1 TKTL1
Column: 40064_2012_Article_231.nxml--Gene_symbol
Caption: was compared between cilengitide-treated U87ΔEGFR cells and untreated control U87ΔEGFR cells (>4 fold change, <0.**2**)  Downregulated pathwaySGPL1BCL2L1TAAR9, MC4RMC4RBOCTKTL1

Paper: PMC3647089
